Paper: PMC8610120
Gene lists read by software from the paper's tables and supplementary files (Rummagene). Names were converted to human gene symbols, whatever the organism studied; row order is not kept.

Column: aging-13-203674-s003.docx-0-Gene
Caption: altered genes that were significantly linked to the YTH domain family in HCC patients (**Supplementary Table 2**)
Genes (144): ACACA ACVRL1 AKT1 AKT2 AKT3 ANXA1 ANXA7 AR ASNS ATM BAK1 BAP1 BAX BCL2 BCL2L1 BCL2L11 BECN1 BID BIRC2 BRAF BRCA2 CASP7 CAV1 CCNB1 CCND1 CCNE1 CCNE2 CDH1 CDH2 CDH3 CDK1 CDKN1A CDKN1B CHEK1 CHEK2 CLDN7 COL6A1 CTNNB1 DIABLO DIRAS3 DVL3 EEF2 EEF2K EGFR EIF4E EIF4EBP1 EIF4G1 ERBB2 ERBB3 ERCC1 ERRFI1 ESR1 ETS1 FASN FN1 FOXM1 FOXO3 G6PD GAB2 GAPDH GATA3 GSK3A GSK3B HSPA1A IGFBP2 INPP4B IRS1 ITGA2 KDR KIT LCK MAP2K1 MAPK1 MAPK14 MAPK9 MRE11 MS4A1 MSH2 MSH6 MTOR MYC MYH11 NF2 NOTCH1 NRAS NRG1 PARK7 PCNA PDCD4 PDK1 PEA15 PECAM1 PGR PIK3CA PIK3R1 PIK3R2 PRDX1 PREX1 PRKAA1 PRKCA PTEN PXN RAB11A RAB11B RAB25 RAD50 RAD51 RAF1 RBM15 RICTOR RPS6 RPS6KA1 RPS6KB1 RPTOR SCD SERPINE1 SMAD1 SMAD3 SMAD4 SQSTM1 SRC SRSF1 STAT5A STK11 STMN1 SYK TFRC TGM2 TIGAR TP53 TP53BP1 TSC1 TSC2 TUBA1B VHL WWTR1 XBP1 XRCC1 XRCC5 YAP1 YBX1 YWHAB YWHAE YWHAZ
